Paper: PMC11854450 (part 2 of 4)
Gene lists read by software from the paper's tables and supplementary files (Rummagene). Names were converted to human gene symbols, whatever the organism studied; row order is not kept.

Column: CB-006-D5CB00017C-s003.xlsm-2023_05_09_6-Gene
Genes (1864): AAR2, AARS1, AARSD1, ABCD3, ABCE1, ABCF1, ABHD12, ABI3, ABL1, ACAA1, ACAD8, ACADM, ACADVL, ACAP1, ACAT1, ACAT2, ACBD7, ACD, ACIN1, ACLY, ACO1, ACO2, ACOT7, ACSF2, ACSF3, ACSL4, ACTB, ACTBL2, ACTG1, ACTG2, ACTN1, ACTR10, ACTR1B, ACTR2, ACTR3, ACTR5, ACTR6, ACYP2, ADA, ADAR, ADAT2, ADD1, ADH5, ADI1, ADK, ADO, ADPRS, ADRM1, ADSL, ADSS2, AFG2B, AFG3L2, AGPS, AHCY, AHCYL1, AHSG, AIMP2, AIP, AKAP1, AKAP8L, AKR1A1, AKR1B1, AKR7A2, AKT3, ALAD, ALDH16A1, ALDH18A1, ALDH5A1, ALDH6A1, ALDOA, ALDOC, ALG3, ALKBH5, AMPD2, ANAPC7, ANKFY1, ANKHD1, ANKLE2, ANKRD17, ANKRD28, ANKRD50, ANKRD54, ANLN, ANP32B, ANXA1, ANXA11, ANXA2, ANXA6, ANXA7, AP1B1, AP1G1, AP3D1, APIP, APOBR, ARAF, ARAP1, ARF4, ARF5, ARFGAP1, ARFGAP3, ARFGEF2, ARHGAP30, ARHGAP4, ARHGEF1, ARHGEF2, ARHGEF26, ARHGEF6, ARHGEF7, ARID1A, ARID2, ARL6IP1, ARL6IP4, ARMC6, ARMC8, ARPC2, ARRB1, ASMTL, ATF7IP, ATG3, ATG4B, ATIC, ATOX1, ATP10A, ATP13A1, ATP1A1, ATP1A2, ATP2A2, ATP2A3, ATP2B4, ATP5F1A, ATP5F1C, ATP5F1E, ATP5MF, ATP5PD, ATP6V1A, ATP6V1C1, ATP6V1G1, ATP6V1H, ATXN10, ATXN2, ATXN2L, BACC1, BAG1, BAG3, BAG6, BAZ1B, BCAP29, BCAS2, BCAT2, BCCIP, BCKDHA, BCL11B, BCLAF1, BID, BLM, BLOC1S3, BLOC1S5, BLVRA, BMS1, BOD1L1, BOP1, BPNT1, BPTF, BRAP, BRAT1, BRD4, BRD7, BRIX1, BTAF1, BTF3, BUB3, BZW2, C12orf57, C17orf75, C1orf35, C2CD2L, C8orf33, C9orf78, CABIN1, CACUL1, CACYBP, CAD, CALCOCO2, CALR, CAMK4, CAMKK2, CAND1, CAP1, CAPNS1, CAPZA1, CAPZA2, CAPZB, CARM1, CARMIL2, CARS1, CASP1, CASP2, CASP6, CASP7, CASP8, CAST, CBFA2T3, CBL, CBS, CBX3, CBX4, CBX5, CCAR1, CCAR2, CCDC117, CCDC25, CCDC9, CCDC91, CCDC97, CCND3, CCNT1, CCP110, CCS, CCT2, CCT3, CCT4, CCT5, CCT6A, CCT7, CCT8, CD2AP, CDAN1, CDC16, CDC37, CDC42, CDC73, CDCA8, CDK11A, CDK12, CDK2, CDK2AP2, CDK4, CDK5RAP3, CDK6, CDKAL1, CDKN1B, CDKN2AIP, CDT1, CELF1, CELF2, CENPH, CENPU, CENPV, CEP131, CEP170, CEP97, CFL1, CGGBP1, CHAF1A, CHAMP1, CHCHD3, CHD4, CHD5, CHEK2, CHERP, CHI3L2, CHMP5, CHORDC1, CHST12, CIAO1, CIAPIN1, CISD2, CIZ1, CKAP5, CLCN3, CLIC1, CLIC2, CLIC4, CLNS1A, CLTA, CLTB, CLTC, CLTCL1, CLUH, CMAS, CMPK2, CMSS1, CMTR1, CNBP, CNN2, CNOT10, CNOT12, CNOT2, CNOT4, CNP, COASY, COG1, COG7, COG8, COMMD6, COMT, COPA, COPB1, COPB2, COPG1, COPS3, COPS5, COPS7B, CORO1A, CORO1B, CORO1C, CORO7, CPNE1, CPNE3, CPOX, CPSF2, CPSF4, CPSF6, CPT1A, CPTP, CRBN, CRIP1, CRKL, CRYL1, CRYZ, CS, CSDE1, CSE1L, CSK, CSNK2A2, CSNK2B, CSTB, CSTF2, CSTF2T, CSTF3, CTCF, CTDP1, CTNNBL1, CTPS1, CTR9, CTSB, CTU1, CUL3, CUL4A, CUL4B, CWF19L1, CWF19L2, CXorf38, CYFIP2, DARS1, DAXX, DAZAP1, DBNL, DCAF1, DCK, DCP1A, DCP1B, DCPS, DCTN1, DCTN3, DCTPP1, DCUN1D1, DCXR, DDA1, DDAH2, DDB1, DDB2, DDHD2, DDT, DDX1, DDX17, DDX19B, DDX20, DDX23, DDX24, DDX39A, DDX39B, DDX3X, DDX4, DDX46, DDX5, DDX51, DDX52, DDX54, DDX59, DEK, DENND4A, DENR, DERA, DFFA, DFFB, DGCR8, DGKA, DGKH, DGKZ, DHFR, DHRS11, DHRS4, DHRS7, DHX15, DHX30, DHX36, DHX37, DHX9, DIAPH1, DIDO1, DIS3, DLD, DLGAP5, DNAAF5, DNAJA1, DNAJA2, DNAJB6, DNAJC21, DNAJC7, DNM1L, DNM2, DNMT1, DNTT, DOCK10, DOCK2, DOCK5, DOCK7, DOK1, DPF2, DPP3, DPYD, DPYSL2, DRG1, DSN1, DSTN, DTL, DTX3L, DTYMK, DUS2, DUS3L, DUT, DVL1, DYNC1H1, DYNC1LI1, DYNLL2, DYRK1A, ECH1, ECHS1, ECI2, EDC3, EDC4, EEF1A1, EEF1A2, EEF1B2, EEF1E1, EEF1G, EEF2, EEFSEC, EFL1, EFTUD2, EGLN1, EHBP1L1, EI24, EIF1AD, EIF2B1, EIF2B3, EIF2D, EIF2S1, EIF2S3, EIF3A, EIF3B, EIF3C, EIF3D, EIF3F, EIF3G, EIF3K, EIF3M, EIF4A1, EIF4EBP1, EIF4ENIF1, EIF4G1, EIF4G2, EIF5A, EIF5B, EIF6, ELAC2, ELAVL1, ELF2, ELL, ELOA, ELOC, ELOVL5, ELP4, ENO1, ENO2, ENOSF1, EP300, EP400, EPRS1, EPS15, EPS15L1, ERAP1, ERC1, ERCC3, ERCC5, ERI1, ERI3, ERO1A, ESD, ESS2, ESYT1, ESYT2, ETFB, ETHE1, ETNK1, ETS1, ETV6, EWSR1, EXOC1, EXOC5, EXOC6B, EXOSC4, EXOSC5, EXOSC6, EXOSC9, FABP5, FAF2, FAM117B, FAM120A, FAM120C, FANCI, FARS2, FARSB, FASN, FBL, FBXO46, FBXO5, FCHO1, FDFT1, FERMT3, FGFR1OP2, FHL1, FIP1L1, FKBP1A, FKBP3, FKBP4, FKBP8, FLII, FLNA, FLNB, FLNC, FLYWCH2, FMNL1, FMR1, FN3KRP, FNBP1, FNBP4, FOXK1, FRG1, FTO, FTSJ1, FTSJ3, FUBP1, FUBP3, FUS, FXR1, FYTTD1, G3BP1, G6PD, GABPA, GABPB1, GAK, GALK1, GAMT, GAPDH, GAPDHS, GAPVD1, GART, GATAD2A, GATAD2B, GBE1, GBF1, GCAT, GCFC2, GCLM, GCN1, GDI1, GDI2, GEMIN2, GET3, GFPT1, GID8, GIMAP5, GIT1, GKAP1, GLCCI1, GLO1, GLRX, GLRX5, GLUD2, GMEB1, GMFG, GMIP, GMPPA, GMPPB, GMPR2, GMPS, GNAI2, GNAI3, GNAS, GNB1, GNB1L, GNB2, GNL1, GNL2, GNL3, GNL3L, GNPAT, GOLGA3, GOSR2, GOT1, GOT2, GPATCH1, GPATCH2, GPHN, GPI, GPKOW, GPS1, GPX4, GRB2, GRHPR, GRIPAP1, GRK3, GRK4, GRPEL1, GSDMD, GSE1, GSK3A, GSK3B, GSPT1, GSPT2, GSR, GSTK1, GSTO1, GSTP1, GTF2B, GTF2E2, GTF2F2, GTF2H1, GTF2I, GTF3C1, GTF3C2, GTF3C4, GTSF1, GYS1, HABP4, HADHA, HADHB, HAT1, HAUS5, HCCS, HCFC1, HDAC1, HDAC4, HDAC7, HDGF, HDGFL2, HDLBP, HEATR3, HECTD1, HERC1, HERC4, HGH1, HGS, HINT1, HIRIP3, HJURP, HK1, HK2, HLTF, HMBS, HMCES, HMGB2, HMGB3, HMGCL, HMGCS1, HMGXB3, HNRNPA2B1, HNRNPA3, HNRNPAB, HNRNPD, HNRNPDL, HNRNPF, HNRNPH1, HNRNPH2, HNRNPK, HNRNPL, HNRNPLL, HNRNPM, HNRNPR, HNRNPU, HNRNPUL1, HNRNPUL2, HP1BP3, HPRT1, HSD17B10, HSD17B4, HSDL1, HSDL2, HSP90AB1, HSP90B1, HSPA2, HSPA4, HSPA4L, HSPA6, HSPA8, HSPA9, HSPD1, HSPH1, HTATSF1, HUWE1, IARS1, IARS2, IBA57, ICAM3, IDH1, IDH2, IDH3A, IDH3B, IFI16, IGF2BP3, IKBKG, IKZF1, IL32, ILF2, ILK, ILKAP, IMPA1, IMPDH1, IMPDH2, INCENP, INF2, INPP4A, INPP5K, INTS1, INTS12, INTS2, INTS4, INTS6, INTS7, INTS9, IPO5, IQGAP1, IRAK4, IREB2, IRF2, IRF2BP1, IRF2BP2, IRF2BPL, IRF3, IRGQ, IST1, IVNS1ABP, IWS1, JMJD1C, JPT2, KANSL1, KANSL3, KARS1, KATNB1, KBTBD11, KCNAB2, KCTD5, KDM1A, KDM2A, KDM3A, KDM3B, KDM5C, KDSR, KHSRP, KIF13B, KIF14, KIF21B, KIF22, KIF2A, KIF2C, KIF3A, KIF4A, KIF5B, KIF5C, KIFC1, KIN, KLC1, KMT2A, KMT2D, KNL1, KPNA2, KPNA4, KPNA6, KTN1, L2HGDH, LANCL1, LAP3, LARP1, LARS1, LAS1L, LASP1, LCK, LCMT1, LCP1, LDHB, LEF1, LEMD3, LEO1, LGALS3BP, LGMN, LIG1, LIG3, LIG4, LIMD1, LIN37, LLGL1, LNPK, LONP1, LPP, LPXN, LRBA, LRPPRC, LRR1, LRRC41, LRRC47, LRRC58, LRRC59, LRRFIP1, LSM14A, LSM7, LTA4H, LUC7L2, LUC7L3, LUZP1, LYAR, LYPLA2, LYPLAL1, LYSMD1, MACROD1, MAEA, MAP1A, MAP1S, MAP2K1, MAP2K3, MAP2K4, MAP2K5, MAP2K7, MAP3K2, MAP4, MAP4K1, MAP7D1, MAPK10, MAPK9, MAPKAPK2, MAPRE1, MAPRE3, MAPT, MAT1A, MAT2A, MAT2B, MATR3, MAVS, MBD3, MBNL1, MCCC2, MCM2, MCM3, MCM3AP, MCM4, MCM5, MCM6, MCM7, MCMBP, MCRS1, MCTS1, MDC1, MDH1, MDH2, MDN1, MECR, MED1, MED12, MED15, MED20, MED23, MED24, MED25, MED30, MED4, MEPCE, METAP1, METTL16, MGA, MICAL1, MICALL1, MIDEAS, MIF, MINDY3, MIS18A, MKI67, MKLN1, MKRN3, MLKL, MLXIP, MMAA, MMAB, MMS19, MND1, MORC3, MPI, MPP1, MPST, MRGBP, MRM3, MRPL14, MRPL44, MRPL47, MRPS18A, MRPS5, MRPS6, MRPS7, MRTFB, MT1A, MTA2, MTA3, MTCH2, MTFR1L, MTHFD1, MTHFD1L, MTMR1, MTMR12, MVB12A, MVD, MYBBP1A, MYH1, MYH10, MYH11, MYH9, MYL6B, MYO18A, MYO1A, MYO1D, MYO1E, MYO1G, MYO7B, NAA10, NAA15, NAA25, NACC1, NACC2, NADK2, NADSYN1, NANS, NAP1L1, NAP1L4, NAPA, NARF, NARS1, NASP, NCAPD2, NCAPD3, NCAPG, NCAPH, NCAPH2, NCBP1, NCKAP1L, NCOR1, NDC1, NDC80, NDRG3, NDUFA2, NDUFA5, NDUFAF4, NDUFS6, NDUFV1, NEK7, NEK9, NEURL4, NEUROD6, NFATC2, NFATC2IP, NFKB1, NFKB2, NFU1, NHERF1, NHERF2, NHP2, NIPSNAP1, NIPSNAP2, NIT1, NIT2, NLRP9, NME1, NME2, NMT2, NNT, NOL10, NOL6, NONO, NOP16, NOP2, NOP56, NOP58, NOPCHAP1, NOSIP, NPAT, NR2C2AP, NSF, NSUN2, NSUN5, NSUN6, NT5DC1, NTPCR, NUBP1, NUBP2, NUCLEOLIN, NUDCD1, NUFIP2, NUMA1, NUP107, NUP153, NUP155, NUP160, NUP188, NUP214, NUP50, NUP62, NUP93, NUP98, NUSAP1, NUTF2, NXF1, NXT1, OARD1, OBI1, OGA, OGFR, OGT, OLA1, OPA1, OPA3, ORC3, ORC5, OSBPL11, OTUD6B, OTULIN, OXCT1, OXSR1, P4HA1, P4HB, PA2G4, PABPC4, PAF1, PAFAH1B1, PAFAH1B3, PAICS, PAIP1, PAK2, PAK4, PAPOLG, PAPSS1, PARD3B, PARG, PARK7, PARN, PARP10, PARP14, PATL1, PAXX, PBK, PCBP1, PCBP2, PCBP3, PCCB, PCIF1, PCK2, PCLAF, PCM1, PCNA, PCYT1A, PDCD2L, PDCD4, PDCD6IP, PDE12, PDE3B, PDF, PDGFRA, PDHB, PDLIM1, PDLIM5, PDS5A, PDS5B, PEBP1, PELO, PEPD, PES1, PEX11B, PEX19, PFAS, PFDN5, PFKFB2, PFKFB4, PFKL, PFKP, PFN1, PGAM5, PGD, PGK1, PGLS, PGM3, PGP, PHACTR4, PHAX, PHC2, PHF3, PHF5A, PHGDH, PHKB, PHRF1, PI4KB, PIAS4, PIK3CD, PIK3R2, PIN1, PITHD1, PITPNB, PITRM1, PJA2, PKM, PKNOX1, PLAA, PLCG1, PLCG2, PLCL2, PLEC, PLEKHA2, PLG, PLIN3, PLOD3, PLPBP, PM20D2, PMF1, PML, PMPCA, PMS2, PNP, PNPLA8, PNPO, POGZ, POLA1, POLD1, POLD2, POLD3, POLDIP2, POLDIP3, POLE4, POLR1D, POLR1G, POLR2B, POLR2M, POLR3B, POLR3E, POLRMT, POP1, POTEI, PPA1, PPA2, PPAT, PPIA, PPIAL4A, PPIG, PPIH, PPM1G, PPME1, PPP1CC, PPP1R18, PPP2R1A, PPP2R1B, PPP2R5D, PPP2R5E, PPP3CB, PPP4R2, PPP5C, PPP6R1, PPP6R3, PQBP1, PRDX1, PRDX3, PRDX4, PRDX5, PRDX6, PREB, PREP, PRKAA1, PRKAR1A, PRKCB, PRKCQ, PRKCSH, PRKD2, PRKDC, PRKRA, PRMT1, PRMT2IP, PRMT5, PRPF19, PRPF31, PRPF38A, PRPF38B, PRPF4, PRPF6, PRPF8, PRPS1, PRPSAP1, PRPSAP2, PRR3, PRRC2A, PRRC2C, PSAP, PSIP1, PSMA1, PSMA4, PSMA5, PSMA6, PSMB10, PSMB2, PSMB3, PSMB7, PSMC1, PSMC2, PSMC3, PSMC4, PSMC5, PSMD1, PSMD10, PSMD13, PSMD2, PSMD3, PSMD4, PSMD7, PSMD8, PSMD9, PSME1, PSME2, PSME3, PSMG1, PSMG2, PTBP3, PTCD3, PTGES3, PTPN1, PTPN11, PTPN23, PTPN6, PTPN7, PTPRC, PUM1, PUM2, PURB, PUS1, PUS7, PXN, PYCR1, PYCR2, PYGB, QTRT2, RAB11FIP1, RAB14, RAB21, RAB27A, RAB2B, RAB8B, RABEPK, RABGGTA, RABL6, RAC1, RAC2, RAC3, RACK1, RAD21, RAD9A, RAE1, RAF1, RALYL, RAN, RANBP1, RANBP2, RANBP3, RANBP9, RANGAP1, RAP1GAP, RAP1GAP2, RAP1GDS1, RARS1, RASAL3, RASSF2, RB1, RBBP4, RBBP7, RBM12B, RBM25, RBM33, RBM38, RBM39, RBM4, RBM5, RBPJ, RCAN1, RCC2, RCHY1, RCSD1, RECQL, RECQL5, REEP5, RELA, RERE, RESF1, REXO4, RFC1, RFC2, RFC3, RFC5, RFTN1, RGPD2, RGPD8, RHOA, RHOC, RIF1, RIGI, RING1, RIOK3, RIOX2, RIPK1, RMND5A, RNASEH2A, RNASEH2B, RNASEH2C, RNF114, RNF126, RNF168, RNF181, RNF2, RNF20, RNF213, RNF214, RNF40, RNF7, RNGTT, RNH1, RNMT, RNPEP, RO60, ROCK1, ROCK2, RPA1, RPAP1, RPAP2, RPAP3, RPGR, RPL10, RPL10A, RPL11, RPL12, RPL13A, RPL14, RPL17, RPL18, RPL18A, RPL23, RPL24, RPL27A, RPL28, RPL3, RPL30, RPL32, RPL34, RPL36, RPL36AL, RPL37, RPL37A, RPL4, RPL6, RPL7, RPL8, RPL9, RPLP0, RPLP1, RPN1, RPP30, RPRD1B, RPRD2, RPS11, RPS12, RPS14, RPS15A, RPS16, RPS17, RPS2, RPS20, RPS21, RPS26, RPS27, RPS27A, RPS28, RPS29, RPS3, RPS3A, RPS5, RPS6, RPS6KA1, RPS8, RPSA, RRBP1, RRP1, RRP12, RRP1B, RRP9, RSBN1, RSBN1L, RSL1D1, RSRC2, RTF1, RTF2, RTN3, RTN4, RTRAF, RUFY1, RUVBL2, SAAL1, SAE1, SAFB2, SAMM50, SAP30, SAP30BP, SART1, SART3, SBF1, SBNO1, SCAF1, SCAF11, SCCPDH, SCML2, SCRIB, SCRN1, SCYL1, SDHAF3, SDHB, SEC13, SEC23B, SEC23IP, SEC24B, SEC24C, SEC24D, SEC31A, SEC61B, SEC61G, SEC63, SEPHS1, SERBP1, SETD2, SF1, SF3A1, SF3A3, SF3B1, SF3B3, SF3B5, SF3B6, SGF29, SGTA, SH2D1A, SH3BP1, SH3GL1, SH3PXD2B, SHMT1, SHMT2, SHTN1, SIPA1, SIRAL1, SIRT1, SIT1, SKA1, SKA3, SKIC2, SKIC3, SKP1, SLAIN2, SLBP, SLC25A1, SLC25A11, SLC25A24, SLC25A4, SLC25A6, SLC7A1, SLFN11, SLK, SLTM, SMAD2, SMARCA4, SMARCA5, SMARCAD1, SMARCB1, SMARCC1, SMARCC2, SMC1B, SMC2, SMC4, SMCHD1, SMG1, SMN1, SMNDC1, SNAP23, SNAPIN, SND1, SNIP1, SNRNP200, SNRNP70, SNRPC, SNRPD2, SNRPD3, SNRPF, SNRPN, SNTB2, SNU13, SNW1, SNX1, SNX27, SNX6, SOD1, SON, SORBS3, SORD, SOS1, SP1, SP100, SP5, SPAG7, SPAST, SPC25, SPCS2, SPEN, SPG11, SPINDOC, SPR, SPTAN1, SPTBN1, SPTBN2, SPTLC1, SPTY2D1, SQSTM1, SREK1, SREK1IP1, SRGAP2, SRP68, SRP9, SRPK2, SRRM1, SRRM2, SRRT, SRSF1, SRSF11, SRSF3, SRSF4, SRSF7, SRSF8, SRSF9, SS18L1, SSB, SSRP1, ST13, STAG1, STAG2, STAMBPL1, STAT1, STAT3, STAT5B, STAU2, STEEP1, STING1, STIP1, STK10, STK17A, STK24, STK26, STK3, STK38, STK39, STOML2, STRAP, STRBP, STRN, STRN4, STUB1, STX16, SUCLA2, SUCLG1, SUGP2, SUMF2, SUPT16H, SUPT5H, SUPT6H, SURF6, SUZ12, SYMPK, SYNCRIP, SYNE2, TACC1, TACC3, TAF10, TAF4, TAF6, TAF7, TAGLN2, TAP2, TAPBP, TARDBP, TASOR, TAX1BP1, TBC1D10A, TBC1D13, TBC1D15, TBC1D22A, TBC1D4, TBC1D9B, TBCA, TBCC, TBCD, TBCE, TBL2, TCERG1, TCF12, TCF7, TCP1, TDRD3, TDRKH, THAP11, THAP12, THEM6, THOC1, THOC3, THOC5, THOC6, THOC7, THOP1, THUMPD1, THYN1, TIGAR, TIMCC, TIMM50, TIPRL, TK1, TKFC, TLE3, TLE5, TLN1, TM4SF4, TM9SF3, TMA16, TMCO6, TMED8, TMEM209, TMOD3, TMPO, TMX1, TNFAIP3, TNPO1, TNPO2, TNPO3, TNRC6C, TNS2, TOE1, TOMM40, TONSL, TOP1, TOP2A, TOP2B, TOPBP1, TP53BP1, TPI1, TPM2, TPP2, TPR, TPT1, TPX2, TRAF2, TRAF3IP3, TRAFD1, TRAP1, TRIM21, TRIM24, TRIM28, TRIM33, TRIM56, TRIP13, TRIR, TRMT10A, TRMT10C, TRMT112, TRMT1L, TRMT2A, TRMT6, TRMT61A, TSEN15, TSLIG3B, TSN, TSPYL5, TSR2, TSSC4, TTC1, TTC33, TTK, TTLL12, TUBA1A, TUBA1B, TUBA1C, TUBA4A, TUBB, TUBB2A, TUBB3, TUBG2, TUBGCP2, TUBGCP3, TWF2, TXLNA, TXLNG, TXN, TXN2, TXNDC12, TXNDC17, TXNL1, TYMS, U2AF1, U2AF2, U2SURP, UBA1, UBA2, UBA3, UBA52, UBA6, UBA7, UBASH3A, UBE2B, UBE2F, UBE2G2, UBE2L3, UBE2L6, UBE2O, UBE2S, UBE3A, UBE4A, UBE4B, UBN1, UBQLN4, UBR1, UBR4, UBR5, UBR7, UBXN4, UCHL3, UCK2, UFL1, UGP2, UHRF1, UIMC1, UNC45A, UNC93B1, UPF1, UPF2, UPF3B, UQCRC1, URI1, UROD, USF1, USO1, USP10, USP16, USP22, USP4, USP47, USP48, USP7, USP8, USP9X, USP9Y, UTP14C, UTP15, VAMP5, VAPA, VAPB, VARS1, VARS2, VASP, VAV1, VCP, VDAC1, VDAC2, VDAC3, VEZF1, VGLL4, VIM, VPS13C, VPS26B, VPS26C, VPS35, VPS37A, VPS4A, VPS4B, VPS51, VPS52, VPS8, VRK1, VRK3, WAC, WAPL, WARS1, WASF2, WDHD1, WDR1, WDR33, WDR43, WDR55, WDR7, WDR70, WDR77, XAB2, XPNPEP1, XPO1, XPO5, XRCC5, XRCC6, YARS1, YLPM1, YTHDC2, YWHAG, YWHAH, YWHAQ, YWHAZ, ZAP70, ZBED4, ZBTB11, ZC3H11A, ZC3H13, ZC3H14, ZC3H15, ZC3H8, ZC3HAV1, ZC3HAV1L, ZC3HC1, ZDHHC18, ZDHHC4, ZEB1, ZFAND5, ZFAND6, ZFR, ZGPAT, ZMYM2, ZMYM3, ZNF217, ZNF318, ZNF326, ZNF428, ZNF451, ZNF511, ZNF609, ZNF687, ZNF830, ZNHIT3, ZRANB2, ZZEF1

Column: CB-006-D5CB00017C-s003.xlsm-2023_05_09_6-Mapped_Genes
Genes (108): ACTA2, ACTBL2, ACTR1A, AHCYL2, AKR7A3, ALDOC, AP2B1, ARFGEF1, ATP1A1, ATP2A2, BCL11A, CASP3, CBX3, CCT5, CDK11B, CDK2AP1, CELF2, CHD4, CLIC4, CLTC, CREBBP, CUL4B, CYFIP1, DDTL, DDX17, DDX19A, DDX3Y, DYNLL1, DYRK1B, EEF1A1, EIF3CL, EIF4A2, EIF4G3, ENO3, FAM120C, FLNB, FLNC, GIT2, GLUD1, GMEB2, GSK3B, GSPT1, HMGB1, HNRNPC, HNRNPH1, HNRNPL, HNRNPR, HSPA4L, ILF3, KPNA3, MAP1B, MAP2K2, MAP4, MAPK8, MBNL2, MTA1, MYH10, MYL6, MYO1B, MYO1G, NACC1, NME2, NXT2, PABPC1, PAK1, PARD3, PCBP1, PCBP3, PFKFB3, PGK2, PLS1, PLS3, PPIA, PPP2R1A, PRKAA2, PRKCA, PRKCG, PRRC2A, PYCR1, RAC1, RBM23, RHOA, RPL10L, RPL3L, RPS27L, SAFB, SHMT2, SLC25A5, SLC25A6, SMARCA2, SMC1A, SNRPB, SP1, SRSF6, STAG2, STK39, TLN2, TOP2A, TPM4, TRIM33, TSLIG3A, TUBA4A, TUBB6, TUBG1, UBE2A, UHRF2, USP9X, UTP14A

Column: CB-006-D5CB00017C-s003.xlsm-2024_06_03_T1-Mapped_Genes
Genes (165): ACTG1, ACTL6B, ACTR1B, ADARB1, AHCYL1, AKR7A3, ALB, ALDOC, AMMECR1, ANKHD1, ANP32A, AP1B1, AP2A2, ARFGEF1, ARPC1A, ATP2A3, AURKC, B3GNT8, CASP3, CBS, CBX3, CCT4, CCZ1, CDK11B, CDK13, CHD5, CHD8, CLTA, CLTCL1, COPG1, CORO6, CSTF2, CUL4B, CYFIP1, DDX19B, DDX39B, DDX3Y, DDX5, DYRK1B, EEF1A2, EIF3C, EIF4G3, EIF5AL1, ENO3, FAHD2A, FAM120C, FAM76A, FLNC, FMNL2, GBP3, GIT2, GLUD2, GMEB1, GMFB, GNAI1, GNB2, GRK2, GSK3A, GSPT2, GTF2H2C, HMGB2, HNRNPH2, HNRNPLL, HPCA, HSPA1B, KIF4B, KLC3, KPNA1, LDB2, LDHAL6A, LIMS2, LUC7L, MAP2K2, MAP2K6, MAPK1, MAPK10, MAPT, MBNL2, METTL2A, MTA3, MTHFD1L, MYH10, MYH11, MYL12A, MYL6B, MYO1A, MYO1D, NAA16, NACC2, NME1, NUDT11, OSBP2, OXSR1, PABPC4, PABPN1, PAK1, PAX9, PCBP3, PDIA4, PFKFB3, PFKL, PGRMC2, PIAS3, PLS1, PLS3, PPP2R1B, PPP2R2B, PRKAA1, PRKCB, PRRC2A, PUM2, PYCR1, RAC3, RALYL, RBM23, RBM4B, RDX, RHOA, RHOQ, RNF2, ROCK2, RPL10L, RPL3L, RPS27L, RPS4Y2, RPS6KA3, SAFB2, SATB2, SEC23A, SLC25A4, SLC25A6, SMARCA2, SMARCC2, SNRPN, SRSF4, STAG1, STK10, STK38L, STRBP, SYNCRIP, TAF9B, TBPL2, TCEA2, TLE4, TLN2, TOP2B, TPM2, TSLIG3A, TUBA1B, TUBB2A, TUBG2, TXLNA, UBA1, UBA7, UBE2D2, UBL4A, UCHL3, UHRF2, USP51, USP8, USP9Y, VAV3, ZFP36L1, ZNF564, ZNF627
